Paper: PMC9924138
Gene lists read by software from the paper's tables and supplementary files (Rummagene). Names were converted to human gene symbols, whatever the organism studied; row order is not kept.

Column: peerj-11-14850-s008.xlsx-Sheet1-Table_S3_Primers_for_mRNAs
Caption: that may target SLIT3 were validated by qRT-PCR (primers shown in Tables S2 and **S3**)  Primers for mRNAs  Click here for additional data file
Genes (6): GAPDH, TAL1, ROBO4, PDZRN3, SLIT3, HSPB6

Column: peerj-11-14850-s011.xlsx-DEGs-Table_S6_The_differntially_expressed_genes_between_the_EP_and_NP_FDR_0_05_and_log2_FoldChange_1
Caption: results revealed 342 up-regulated and 283 down-regulated genes in EP compared to NP villi (**Table S6**)  The DE-mRNAs between the NP and EP  Click here for additional data file
Genes (578): PLTP, PADI1, CNN1, ARRDC2, GLIPR1, GPR17, JAK1, SERPINB7, COX8C, MRGPRF, CHAT, GADD45B, CA12, FAM111A, SLC25A15, SELENBP1, PGM2L1, LRRC8B, SCUBE2, OSBPL6, PTPRQ, SPNS2, MRAP2, SLIT2, TIAM1, CFAP99, CLCN4, SCNN1B, DRC9, GREB1, SLFN5, EPB42, ZDHHC1, NUAK2, CTSE, ITGA11, FNDC1, SPHK1, CYBRD1, PSG1, HLA-G, CLDN11, LMOD1, LIMS3, TBX1, SPANXN5, XKRX, SGMS2, SLC49A3, CISH, FAT2, HR, EFCAB13, DAO, HTRA1, ADAMTS20, HUNK, ASIC4, SEMA4A, MICAL2, AGR2, FREM2, COL11A1, SACK1G, PLAC8, ARNT2, HBM, TNFAIP2, AGPAT2, EPSTI1, TSPO, ANK2, IFI27, PPP4R4, FBLN5, SYNPO2, ADGRF4, PLA2G7, ASCL2, NMB, RIGI, GCH1, APOBEC2, DES, PSG7, C1QL1, CEACAM1, F2RL2, PPP1R3F, TMEM121B, ZNF300, CD4, SNCA, PTAFR, GFOD1, XAF1, ZNF154, PLCH2, AQP3, MYCN, RIPOR3, FBXL16, CNGB1, CRABP2, AIRE, ANGPT4, MEGF9, UST, LIN28A, CASKIN1, TACR3, PTPRK, SLC2A14, DIPK2A, SEZ6, COPZ2, GLP2R, ARMS2, OBSCN, ALOX5AP, KCNS1, ACTA2, CD163L1, NT5DC4, NLRP7, ARHGEF37, PTPRS, ARMH4, HSPA6, RAB17, CYTIP, HPN, ACTG2, ACSBG2, LPAR2, TREM2, RGMA, B2M, KISS1R, TP73, TH, CNTN5, ALS2CL, PLIN4, ITPR3, REEP1, NR4A1, ANGPTL1, CAPG, NICOL1, PLCD4, EEF1A2, DERL3, ADAMTS2, HEG1, TENT5C, SLCO4C1, RNF223, IFNAR2, PTPRD, FGFRL1, KLHL31, EFR3B, NOS2, PAM, LAMA4, CTSW, COL3A1, XCR1, MATN2, PLPPR3, PIK3AP1, SCUBE1, LAIR2, OLFML3, NLRP9, MYL3, NAGS, GPR173, OSBP2, SAA1, CLCNKA, LHX2, NTN4, IFIT1, OAS2, TRABD2A, SLC26A7, ATP2B3, PRR9, CFAP263, RSPO2, CHRM2, GMIP, CKB, MX2, COL9A2, GALNT16, XK, VXN, TMC7, B3GNT9, NFIX, TXK, SLC24A2, PDE6H, CCN3, CPEB2, TMOD1, COLQ, ILDR2, RBP4, GPR132, HSPB6, IGFBP7, ADAM19, CD248, SORL1, MX1, KRT81, ADGRL3, PCDHAC2, NCAM1, HCAR1, CMKLR2, SPTA1, HMOX1, LTBP2, SLC2A3, EFNA3, PRRT1B, CHRM1, PTH1R, NDNF, SLC6A19, LYNX1, TRPV2, BNC2, DPPA3, LRRC8D, PDZRN4, WNT10B, B3GNT7, INMT, ISG15, TRIM10, ABTB3, UAP1L1, KNDC1, DLK1, TGFB2, ALDH8A1, SGCA, SHD, PREX1, NXPH3, CD9, NOTUM, DCN, RAB3A, POF1B, MRLN, PVR, HEY1, TSC22D3, EFNA5, MDGA1, TNFRSF1B, ERMAP, SLC16A6, ADRA2A, SLC6A12, LVRN, HES4, SLC15A3, IRF7, SMAD3, ABCC11, MISP, TRIM40, HSPG2, TLX3, MYL10, ADAM8, SYNE3, RTN4R, FCGR3A, MEX3A, CAPN8, LY6D, CTH, LDLRAD4, TCP11L1, SERPINB4, ISM2, ADAM15, GRIN2C, ADAMTS5, MRC1, GALNT5, MAPK8IP2, SOX14, DDIT4, RALBP1, UNC5CL, FOLR2, PPM1N, ECRG4, GARIN1B, SLIT3, AIF1L, EDIL3, LOXL4, HELZ2, RHCE, DKK1, CMTM3, GPR176, MRGPRX1, XKR5, COXFA4L3, TMEM150C, ANGPTL2, WFDC1, TTC39C, F13A1, CNGA1, CD180, PTGER3, ITGA1, ATP1B2, PSG5, TNF, PGGHG, EBI3, APLP1, MUC4, VCAM1, SMTNL1, KCNH2, TAP1, C12orf75, CNTN6, TDRD6, TMC6, NREP, CHRM5, KHK, HPGD, COMP, DTNB, CELA1, CAMKV, EIF4E1B, PTN, ISM1, MACIR, HDAC9, FBLN7, SPON1, FAM234B, AGXT, GLI2, DOK7, GPRIN1, REPS2, CBS, C10orf90, MELTF, LAMB4, PLCG2, PODN, LYVE1, PTK2B, MICALL2, FGL2, RBM24, DNMT3L, CLEC11A, EFNA1, TPM1, TRNP1, AADACL3, PLEKHG5, SLC1A1, SCN9A, ALX1, FHL1, NFATC2, EML1, ECM1, TCF21, NES, MCAM, CGREF1, IL6, TNFRSF25, VASP, MMP2, CAPN12, C1QTNF12, MSX1, SACK1D, FLNC, CHST2, MOXD1, ANKRD37, INSYN1, IL27RA, BEGAIN, PDE2A, ZNF280A, RASGRF2, RGS6, CCR1, MMP15, SACK1F, SLC4A11, CFD, OASL, VAV2, MZB1, CCDC184, TUBB2A, ACVR1C, HPGDS, FAM78A, SLC25A19, KRT24, FMOD, MUC5B, MLC1, LRRN3, CXCL8, SNAI1, ADD2, RETREG1, COL26A1, HCN2, RTL1, VAT1L, COL15A1, TAL1, ENPP1, PSG11, BAIAP2L1, NEK11, MT1H, RARRES1, LUM, WNT11, USP18, SLC4A7, GPR34, NFATC1, FOSL1, KISS1, PBX4, SLC18A3, ODF2L, EXTL3, CREB3L1, MAP1A, SLC5A5, MACROD2, ADA, COL5A1, RPL3L, SLC9A9, FAM20C, FER1L5, SLC38A3, IFITM1, KCNIP3, ASPHD2, PLPP3, TMEM130, NPL, COL1A1, SHISA4, RIMKLA, GBA1, COLEC12, GNGT1, ABCA13, SSC5D, ACOT11, HOXC4, SPEG, LMCD1, PFKFB3, OAS1, GAL, TLCD4, COL8A2, PTCRA, PITPNC1, PIP5K1B, PODXL2, CLEC4D, MFAP4, PLA2R1, EPB41L4A, CDON, CILP2, TMSB10, MGAT4A, SPP1, POMC, MAF, ERV3-1, SOCS3, SYPL2, SPDYE9, PFKP, DEPDC7, LTBP4, MLPH, PCSK6, CYP2C9, PSG2, PTPRR, ALOXE3, FZD2, CXCL14, SCN11A, CXCR4, SPAG1, HS3ST1, CD22, CD36, KAZALD1, WNT2, ASAP3, PIPOX, TMEM106A, SOX4, COL14A1, DNAJC22, OTOF, MYT1, EPHB2, GPRC5A, MANEAL, CUEDC1, ARRDC4, TNXB, COL1A2, SEMA3B, SLCO4A1, AGRN, ODC1, COL27A1, ITGA5, C14orf132, ALPL, ISLR, DSEL, SRPX2, APOD, ARHGEF9, ABCA12, ICAM1, CHRM4, FOS, CBARP, JPT1, CD7, KIF3C, LILRB5, SLC16A9, ADAP2, AMZ1, PDZRN3, DAPP1, UBE2L6, CETP, CCSER1

Column: peerj-11-14850-s011.xlsx-DEGs-Unnamed_1
Caption: results revealed 342 up-regulated and 283 down-regulated genes in EP compared to NP villi (**Table S6**)  The DE-mRNAs between the NP and EP  Click here for additional data file
Genes (581): TCP11L1, DTNB, GBA1, CNN1, SYPL2, C12orf75, BEGAIN, SCUBE1, NLRP7, HCN2, SLC25A15, SLCO4C1, LYVE1, ADAMTS20, CTH, NMB, GARIN1B, ANK2, SOX14, REPS2, CTSE, GREB1, KCNH2, RGMA, PSG5, CHAT, PLPPR3, KISS1, SHISA4, SEZ6, CEACAM1, DIPK2A, GCH1, SSC5D, HS3ST1, ANGPT4, NES, PVR, ODF2L, FNDC1, TAP1, IFI27, SPHK1, ADAM19, CFD, CAPN8, CBARP, COL9A2, SACK1F, MUC4, OBSCN, SPON1, LRRC8D, TREM2, LVRN, HR, ECM1, ADAM8, EPSTI1, KHK, ISLR, IFIT1, PSG1, SCNN1B, MRGPRF, TCF21, SRPX2, SCN11A, CD248, ARHGEF37, CD9, CD180, ARRDC2, LPAR2, LRRN3, PPM1N, MCAM, TMEM150C, GPRIN1, SLIT2, MMP2, MUC5B, VCAM1, MX2, SLC16A6, DKK1, TTC39C, COXFA4L3, FGL2, KLHL31, FBXL16, PSG11, SLC2A3, MAF, COL3A1, TRIM10, IFNAR2, B3GNT7, ARMS2, AGPAT2, ALX1, PTPRQ, MDGA1, CD36, CAPN12, ACOT11, KRT24, WNT10B, GLI2, IRF7, TACR3, PTPRD, CXCL14, NDNF, C1QTNF12, HPGD, LUM, RASGRF2, SLC2A14, MANEAL, SLC4A7, AADACL3, AMZ1, CHRM2, MFAP4, ALS2CL, GFOD1, CLEC4D, DERL3, PSG2, PGGHG, TMSB10, NREP, SNAI1, COLQ, DNMT3L, TLCD4, JAK1, EPHB2, ANGPTL1, TXK, MATN2, OAS2, EBI3, NLRP9, PLCH2, HSPA6, CMTM3, DAO, ISM1, EEF1A2, MELTF, FMOD, PSG7, CETP, NR4A1, KIF3C, COL14A1, HOXC4, GPR132, TP73, GLIPR1, PLCD4, CFAP263, VXN, EFR3B, TNFRSF1B, COL26A1, MT1H, TRABD2A, SMTNL1, SPNS2, CGREF1, MRAP2, TRIM40, DOK7, COPZ2, SLC26A7, MEGF9, TDRD6, MSX1, BNC2, PLPP3, VASP, TMEM106A, ARRDC4, SGMS2, CLCNKA, AGR2, TSC22D3, LYNX1, ABCC11, TENT5C, ASPHD2, MEX3A, RGS6, NEK11, CCN3, KNDC1, OAS1, ACTG2, ECRG4, ATP2B3, CKB, CREB3L1, CFAP99, ATP1B2, ACTA2, LMOD1, CTSW, GNGT1, HPN, KISS1R, XAF1, ABCA13, MYT1, SCUBE2, ZNF280A, NT5DC4, TMEM130, RTN4R, OSBPL6, AGRN, FHL1, OASL, NFATC2, COL11A1, HEY1, LAMA4, SLC5A5, PTPRS, ITGA11, LMCD1, DAPP1, CAPG, GPR34, GALNT5, RAB17, APLP1, HLA-G, UST, TIAM1, LOXL4, USP18, SACK1G, ADAP2, PBX4, DLK1, CELA1, CNTN6, PLEKHG5, RETREG1, RIGI, GPR173, CXCR4, HTRA1, SLC6A19, DDIT4, CXCL8, RPL3L, PODXL2, LAMB4, OTOF, SLC25A19, FAM78A, PTK2B, CHRM5, PODN, NFIX, INMT, CCSER1, ALOXE3, MX1, AIRE, SPDYE17, MYL10, XKR5, CYBRD1, PAM, FOSL1, PPP1R3F, NICOL1, ABTB3, POMC, HCAR1, NTN4, CBS, CRABP2, SEMA3B, TPM1, ADAMTS5, LDLRAD4, CA12, VAT1L, ARMH4, SYNE3, GALNT16, NXPH3, SLC4A11, KCNS1, SLFN5, VAV2, TRPV2, LTBP2, SPATA13, JPT1, APOBEC2, PDE2A, SLCO4A1, PTPRK, CHRM1, OLFML3, ZDHHC1, COLEC12, PTAFR, LILRB5, CNTN5, SLC15A3, PIK3AP1, CYTIP, CD7, NOTUM, NUAK2, HELZ2, SLC49A3, SLC16A9, PTCRA, MAPK8IP2, GAL, ILDR2, ARNT2, KAZALD1, CD4, F2RL2, FAT2, REEP1, MISP, C10orf90, EDIL3, CPEB2, EFNA3, LIMS3, SPEG, COMP, ISM2, TMC6, LAIR2, TMC7, PTN, POF1B, PRR9, PFKP, CAMKV, FBLN7, MLC1, PDZRN4, LTBP4, SELENBP1, ADD2, ITGA1, ANKRD37, EFNA1, HPGDS, F13A1, EPB41L4A, EIF4E1B, B2M, RBM24, MICALL2, CUEDC1, PFKFB3, FAM111A, MRC1, ODC1, XKRX, NPL, FOLR2, APOD, RBP4, KCNIP3, SLC6A12, AIF1L, CCR1, IFITM1, COX8C, ENPP1, SNCA, ASIC4, DSEL, DNAJC22, COL27A1, TAL1, COL1A1, MICAL2, CCDC184, MZB1, MACROD2, MYCN, FBLN5, CASKIN1, SORL1, COL8A2, C1QL1, ERMAP, RAB3A, NAGS, TNFRSF25, UNC5CL, ADA, DRC9, CLEC11A, RIPOR3, SERPINB7, PCSK6, TSPO, XCR1, PITPNC1, TGFB2, ERV3-1-ZNF117, HEG1, DCN, NCAM1, PTH1R, DES, TNXB, AGXT, MGAT4A, ABCA12, GMIP, CYP2C9, MYL3, PLCG2, B3GNT9, SOCS3, EXTL3, PREX1, WFDC1, PDE6H, SYNPO2, SAA1, FREM2, IL6, CNGB1, LY6D, XK, ITPR3, TMEM121B, RARRES1, PLTP, WNT11, FOS, PTGER3, SMAD3, UAP1L1, PRRT1B, FZD2, GPR17, WNT2, GLP2R, GADD45B, CHST2, TUBB2A, PLA2R1, FAM20C, ERV3-1, CMKLR2, GRIN2C, MRGPRX1, FLNC, SACK1D, SPAG1, AQP3, CD22, CHRM4, SLC9A9, ZNF117, ALDH8A1, EPB42, ADGRF4, RIMKLA, TBX1, RALBP1, ASCL2, FGFRL1, ACVR1C, HDAC9, SLC24A2, ADGRL3, ICAM1, TRNP1, CD163L1, GPR176, ALPL, SLIT3, ADAMTS2, ADRA2A, SOX4, SPANXN5, COL5A1, PLAC8, SHD, LIN28A, OSBP2, EFNA5, PLA2G7, MLPH, INSYN1, RHCE, COL1A2, MOXD1, SLC18A3, GPRC5A, HSPB6, C14orf132, CILP2, SERPINB4, COL15A1, BAIAP2L1, TMOD1, TNFAIP2, MMP15, HUNK, CNGA1, ACSBG2, CLCN4, ANGPTL2, PDZRN3, RSPO2, CDON, CLDN11, PIP5K1B, FCGR3A, SCN9A, MACIR, DPPA3, ZNF154, ALOX5AP, LHX2, ADAM15, NOS2, RNF223, SGCA, SEMA4A, ASAP3, IGFBP7, TH, FER1L5, PGM2L1, FAM234B, SLC1A1, PIPOX, ARHGEF9, PTPRR, ISG15, TNF, ITGA5, NFATC1, MAP1A, PCDHAC2, RTL1, EML1, HBM, SLC38A3, PADI1, PPP4R4, CISH, MRLN, PLIN4, SPP1, HMOX1, IL27RA, EFCAB13, KRT81, DEPDC7, HES4, LRRC8B, TLX3, SPTA1, UBE2L6, ZNF300, HSPG2
